Gene lists read by software from the paper's tables and supplementary files (Rummagene). Names were converted to human gene symbols, whatever the organism studied; row order is not kept.

Genes (1328): SYNPO S100A2 SH2B2 ZNF362 ZNF620 HHEX PHLPP2 GPT SLC36A4 EXOSC6 SHOX2 SERPINA1 RPS9 KLF11 NLRP1 ITPR2 ULK4 EPN2 SHC3 FAM13C ISCA2 ABCF3 IFT122 BMP1 GREB1 SAP30 RNF26 FH USP38 FANK1 EGR3 ACTG1 CBLB ARSD RSPRY1 TRAF5 NFKB1 ACOT7 DRAP1 KCNIP3 VAC14 ZNF618 KCTD10 ZFP36L1 CELSR1 UBN2 ANK1 PTPRG LAMB1 CTSA WASHC3 LOC400499 CFAP77 UBE2A CEACAM19 SRGAP2 CASZ1 SMOX HADHB ANKRD42 MTNAP1 SH3TC1 C5orf24 IFT70A MB21D2 PTTG1IP REEP6 ALOXE3 FAAP100 S100A13 SLC10A3 CHDH TMPRSS4 BBS12 CZIB LUC7L3 IFT88 NEO1 DHRSX PGF SPTSSB CNOT12 DTX4 CSPG4 CEACAM1 MIDN PRRG4 ECI2 S1PR2 SPTAN1 COL17A1 SLC25A22 ABCA12 TPP1 RWDD1 NPR2 LPAR1 CEP112 RRAS PARS2 DCBLD2 SEMA4G CRISPLD2 PGAP4 WARS1 MT1E TRIM22 SNCG ANO10 ALDH2 ELOVL1 STK38L ANAPC16 EIF4E3 TP53 KIF3B CAV1 MAX NAGPA FCSK RPGRIP1L PAQR6 CATSPERQ NME7 HOXC13 SIRT7 CCDC120 UTP14A FAM89B CCNJ RNF130 SLC29A4 LSM14B FRMPD2 BLVRB PIP4K2C HYOU1 CFAP69 LGALS9 TRAPPC2L FIBCD1 SPICE1 DRC8 STC2 SOX12 SERTAD3 ZC2HC1A IL17RE ATOSB GABRD NFKBIA RFLNB CLIC1 MAP1LC3B TNFRSF18 CLPTM1 ASB8 CFAP74 CCNJL PITHD1 MBD1 DPCD SRGAP3 POC1B TCTN1 CADPS2 USP37 DQX1 NIBAN2 NET1 SLC9A6 REEP2 KDELR3 F2R CERCAM MANF PINK1 TMEM59L CALCOCO2 EHD1 PTK7 GEM UVRAG EDA DHX34 LAMC3 JMJD6 TMEM117 BTRC NYAP1 SCD5 SNAPC2 ATP6V1A GLDN RNF38 CYRIA ZMAT1 TRIM66 IGFBP3 GPR137 HOXB3 EPB41L2 PCSK4 TRIM65 PKP2 ZCCHC2 FARP2 METTL9 PRSS8 SLC9A2 TLR3 MICU1 LASP1NB LRAT TUBB2A NCKAP5L TARBP1 CCDC157 CLEC16A MDM2 MACROH2A2 ACTA2 PPP1CB RPS6KA2 ZNF280D GTF2IRD2B LCE1F SLC30A7 PLLP JAZF1 PHF11 NPIPB12 EDNRA DAAM1 KCNH2 KLHL30 OXSR1 SIN3A ELL CCDC191 SYNJ1 MSH4 PPP2R5B ELK1 ADAT2 HERC1 SEMA6A IL12A ABHD2 S100A5 TMEM98 MAST1 DMKN SORCS2 COL5A1 SREK1 AKTIP SEPTIN4 MYL9 BCAT2 SNX30 AK9 TRIM36 GRIN2D LCN15 FLII CBX4 DSC2 CSF1 POLR1E RNF25 CNTNAP3 PGPEP1 MED20 RELL1 TMUB1 SLC2A4RG ALMS1 SYVN1 TPI1 CLCA2 CMBL ALOX5 NKX1-2 LRP1B IQUB DAPK3 ACAT2 BIN3 DTD2 ZNF532 TNFAIP2 BFSP1 SLC26A6 HHAT BTBD19 RNASE1 MID1IP1 TMEM120A LSM14A ACADSB PYCR3 RABGGTB PLAU PROSER3 H1-0 ARFRP1 FABP6 SLC25A28 FAM219A KIFC3 ARRDC3 LYST DNAL1 GADD45A NUAK1 EFHD2 TKT TGFB1 SERPINH1 PPP2R5C ZHX3 PNKD PLA2G4D RMDN3 IFT27 OBSCN MAPK13 NEXN ABCC2 N4BP2 ESRP2 FN3KRP HSPA5 GFOD2 PDPK1 BLID NSMAF GLIS3 CKMT1B CRABP2 RAB3A MPST PDK1 CYBA LPCAT3 MIPOL1 ABTB3 TNFSF4 RALY DCDC1 RARG CCNT1 HAT1 PRDM1 GDAP1 DUSP23 ADISSP DEPP1 PRSS22 CCDC126 MAGI3 NUP210 AKR1A1 ETNK2 PLK2 TMEM129 CYLD MSRB1 WASHC2A FGFRL1 DPF3 AFMID DZIP3 YWHAG SAP130 TPGS2 CNKSR3 VDR ARL6IP1 HOXC4 CHST6 EFNB2 ATXN3 ANKRD10 CDS2 LBR SATB1 CEP19 ANAPC15 GET1 TSPYL4 TTC39B EPHX2 TESK1 KLHL35 TMCC3 SPATA2L SCAMP5 GLI1 RETREG2 LAMA3 CTSH LCE1B BICRA DNPEP CHMP4B CEP131 GPRIN1 PIERCE1 CPEB2 MYADM IMPDH1 NME5 ANKRD54 ZNF33B LDLRAD1 PADI3 MGST2 PSMG3 FAF2 ABCB8 ACRBP FSCN1 KLF7 GTF2IRD2 TUBB4B DCTN4 HYAL1 ABHD17A CYGB SLC38A12 TPMT TMEM132B CCND3 SMAGP MMP15 MS4A15 ZSWIM8 HOXB8 RACGAP1 ARID3A HMGB3 NGFR PPM1B CTNNBIP1 LGALS7 DUSP6 FADS2 ALDH5A1 DEPDC1 SAXO6 THAP4 TTC27 FA2H AAMP PTCHD4 LIAT1 GALNT5 TRIM29 TMA16 GLCCI1 SLC9A5 UBXN8 ALOX12B EFNA3 HOMER2 CES2 IFT22 GOLGA7 LGALS1 UBE2C ANK3 INCENP PIP4K2A PDE9A TBCCD1 BNIP3L SYK FRK ZCCHC24 CPM LINGO1 LRRN2 PPP1R12B ENO2 GBA1 INTS6 TBC1D2B ITPRIPL2 APOBEC3F CSRNP1 D2HGDH TNS3 WASHC2C CD109 PMEPA1 BLTP3B TRIAP1 KIF5A TP53I3 GTF3C3 VANGL2 ABTB1 CS RCN1 TP53INP2 PXK PTCH1 GOLGA8A SIPA1 NUCKS1 SCML1 PLEKHA3 BMF TOM1 SAT1 DCLK1 ROGDI ZNF703 TRIM73 BRMS1 CDC42 SLC22A5 PIGS TCTN2 SCARB2 EIF3C ABCA7 CFLAR CBX2 GPC1 POLE3 WFS1 LAMC2 SYT8 SAMD4A LRP3 SLC20A1 IFT52 BTNL9 ZMAT3 SEPTIN3 MAML2 DPYSL2 XK GIT2 ALDH6A1 PNPLA8 MNT COL1A1 ACOT11 TRERF1 ZFC3H1 CHRM4 PIGA SEC61A2 EGR2 PAPSS2 ISOC2 NPHP1 LONRF1 CALHM2 PCSK9 H3C6 RDH11 TYW1 DRC9 SLC6A9 ATP13A2 RTN4RL2 SLC16A7 SPATA2 CFAP157 CPNE7 SNCA TIPARP LACTB MYCBP FBXO3 ACP7 KLF13 ST3GAL1 CLTB SRSF5 DOT1L MAML1 FZD6 ANKRD29 ORMDL3 ADM TMEM198 SNPH CDC34 TRAPPC1 MELTF SH3RF1 LGALS7B KREMEN1 RAB36 G6PD HCFC2 ZZEF1 CNIH3 ADAMTS2 ST6GAL1 IFT43 C1QTNF6 NSMF ACSL5 CTXN1 MAPT GSE1 SCNN1D GTF3C6 NUDT15 GOLM2 ST3GAL5 IPMK C11orf24 PELI1 AKAP19 SH3BGRL2 CPE TOX4 DPF1 DMWD ALKBH7 ANXA4 DOCK3 DEPTOR NEK7 CDKL5 UQCC1 CA12 CCAR1 OGDHL TYMS WDR91 ZNF814 MON1B KCNJ9 PSD4 OSGIN1 INPP5D ARAP1 MAST3 DENND2B GRHL3 GPS1 DECR1 BACH1 PTPRE LENG8 KNTC1 GUCD1 CYP4F2 TTF2 CCDC40 PPP1R7 ARMC9 PLEKHG6 PGBD2 F2RL1 HK2 LIF RASSF7 CIB1 DSC3 GPT2 EMP1 H2BC15 STX4 ITSN1 MYRF ESYT1 FAM228B BCOR CYP4F11 ZNF512B KIFC2 ACAP3 ALCAM FGF19 MRC2 ARHGAP19 H2AX RPE65 SRPK3 TAX1BP1 GFOD1 FNTB PGAP6 NEK3 LYNX1 NOL3 DUSP18 HES4 OLFM2 TNFAIP3 MBNL3 TSPAN17 WWC1 PPM1K CHPF SLC12A9 TNRC6B PNPLA2 DACT3 KATNB1 CD164L2 POLR3F STMN1 ERV3-1 SH3PXD2B EBI3 FTL MOSMO EID3 ACBD4 SMIM13 MTRFR ALDH16A1 DMTN COMMD9 LEMD1 CBX5 RUNDC1 MYEOV PCDH7 AHCYL2 L3MBTL1 CTHRC1 DRC10 GPR155 MPC2 C22orf23 KIAA0586 PHLDB2 RAB11FIP5 OS9 AQP3 TXNDC15 ANO9 SRRM2 CNTNAP3C USP54 FBLIM1 NECTIN4 HOXB4 PLCB1 ADAM19 TMEM68 PLAUR PCYT2 ARHGAP39 BIRC3 FAM227A QTGAL RASGRF1 EMILIN3 COL9A3 LOC122539214 CASP9 RHOF BCL9 MAPK8IP1 SACK1B DGCR2 CETN2 HECA LRRC37A3 JPH1 RALGPS2 SEC14L1 FAM117A R3HDM2 TRIML2 KCNC4 ATP7B KDM1B FAT4 TBC1D32 KLF16 PGAP2 TERF1 PCTP SPIRE1 TNPO2 ST6GALNAC2 BIN1 LITAF ITPKA ARF5 RAB27B TTLL3 ABCG4 RBM42 GNA11 PARP9 SLC25A23 ZNF469 B3GNT3 SCYL1 CACNA1A ARHGEF40 C1orf116 PROM2 TMEM126A NAGK PSKH1 NT5M SEMA3A LCN2 EMB CUL5 DCDC2B MAFK B3GNT5 MAP3K1 P2RX4 HMGB1 DRAXIN ATF7IP CPEB3 R3HDM1 SPAST SHLD1 ATP6V1D CARD19 SLC2A4 FERMT1 ZER1 FAM169A IRF5 CNN2 PIN1 KLF15 AGPAT5 COPS4 SNX12 LMLN RPUSD1 ZNRD2 BICDL1 STING1 CDKN3 ATP1B1 DDB2 TSEN54 FHOD1 TOR1A MGAT5B FHL1 FOSB MICALL1 IKBKB H2BC11 EIF3CL CD58 GRIN2B USP20 SNTB1 ZNF480 HSD11B1L CDC14A MYO15B GJB2 MOK NETO2 PWWP3B ORAI1 TSPAN1 CAPN5 KCNB1 GUK1 CNNM4 GEN1 PPP1R16A IQCE MCAM PLB1 PEPD GNG4 TAOK3 TRADD MAGEE1 KIF1C NPHP4 ELF3 HPCAL4 SORL1 GPR63 P3H1 PI4KA SNX10 MOSPD2 NOP9 MDFI TMSB4X FCHO1 SPEF2 PPM1G CXCL8 TAF13 MAP3K3 MORN2 COPRS NLRX1 INAVA PRODH VAT1 ILDR2 CGREF1 SGSM1 TOR3A ADAM12 ZDHHC12 RAB8B KCNK5 TRIM56 CEP104 PBXIP1 CYP24A1 FBXO30 PLCL2 TBC1D2 CNP OGG1 PDPR ANXA3 SLC2A9 ZBED2 P3H2 SMARCA2 ABHD14B NCEH1 AADAT SLAMF7 ZNF33A HTRA2 ELP1 ZNF443 UNC119 SVIP PARP16 PRX R3HDM4 MPC1 SGCB CFAP36 GTPBP2 MAPKAPK2 LCLAT1 POC5 NBN NAAA GCLM UBXN11 CCDC9B FCGBP TPRN LMF2 ODF2 PHC1 NPTXR AP2A1 SPCS3 ACD TTLL5 DZANK1 LONRF2 VIPAS39 MAMLD1 EHF C2CD3 PSENEN ELMO2 MUC2 COTL1 EIF4A2 SLC36A1 SMPD1 FAM3A PNISR RHOU LIPG CCSER1 SGPL1 EIF3D GYS1 IDH1 DGKE CYP4F3 DDX59 XKR8 RTL9 CLGN PARVA HR TBCD CBS DENND3 BMP7 MIA3 FAT2 NACC2 SERPINB5 PRF1 SMTN PRKCQ TMEM185B RRAGC TMEM144 HMG20B PCED1A ZMIZ2 DHTKD1 NRP2 DCXR KBTBD8 HSDL1 HEXD MEX3A SENP2 WTIP PIK3CD TRIM37 MYOF PANK1 POMT2 ANKLE1 ATP6V0D1 SIKE1 TRIM62 CMC2 CEMIP RABEPK SLC7A11 ATXN1L TXNL4B CCDC112 KLRC2 FAM149A CFAP263 CNFN LIN52 LSS MFGE8 C11orf68 ADGRF1 STK40 LPAR3 SLC5A1 HMOX2 SYTL2 SIRPA HES6 P2RY2 DNAH3 SDHAF4 INPP5K LIMK1 ERO1A PRKAG3 NUDT16 IGSF8 STEAP2 MT1X RASGEF1A SYT7 TPPP RAB5B NUDT8 SYTL1 LIMK2 MRPL18 GSKIP PLPPR2 OSCP1 NUPR1 SEZ6L2 AAGAB MEST GALNT9 MLYCD IFT57 SULF2 PLEKHH3 IL27RA ZNF304 WNT8B MAST4 PRKACB PAQR7 ZHX1 GLB1L2 KAZN ZFYVE26 EMSY NECAP1 GSTO2 CHML TUBG1 ZMYND11 KLHL15 POPDC1 FXYD3 NOTUM LAMP3 COL4A3 AP5Z1 QSOX1 TBC1D24 ELAPOR1 OSBPL6 TGM2 VPS29 CC2D1B PHYKPL TXNRD1 COG1 CASP4 DUSP8 PIGN CNTNAP3B RUSC1 MIEF2 PLAT NR2C2AP IFNGR2 RABAC1 GCDH PHETA1 PRR5 ADGRE5 PHF1 RBM19 ATG2A PROM1 SF3B5 PAX8 DDX60L TK2 FOXJ2 TRIM24 WDR25 ADCY1 PARP3 SLC5A3 WDR19 RIMOC1 STON2 GCAT TRAPPC4 PPFIA3 SSH2 MYH15 YWHAB ELF2 CEP126 OTX1 FBXO33 UROD SH2D2A KLRC4 F5 DCTN3 MAP1LC3B2 ECHDC2 KDM3A SERPINB8 H2AJ DHX57 ADCY9 RALGAPA2 RIMKLA MAP2K3 SRF ATG3 PAN2 ZNF423 DNAH1 PMM1 MRFAP1L2 MGAT4A FHIP1B CD24 SCNN1A SEMA3C PTAFR KCNJ12 TFEB BLNK DTX3L FPGT NFIB TAB3 GGT6 PATZ1 PLEKHA4 FAM174A ANO1 CYS1 TBC1D10A CYP46A1 EMX1 ATG16L2 DST KRT15 OGT ZDHHC14 RCAN1 TRIM4 EPN3 PACSIN3 IGDCC4 CEP76 SPA17 SLC2A3 CENPX CREB3 CDH22 AHNAK2 CPEB4 SNTA1 OR51B4 EIF1B C1RL CASTOR2 ASIC1 CEP152 CMTM3 TIAM1 PGM2L1 GAA MCOLN3 CRAT CEP250 STK33 LCE1C TLNRD1 GPR173 FAM86B1 ETFDH TPRG1L HSP90AA1 TINCR UBE2T PTGS2 SMAP2 SLC38A5 JPT1 F8 SLC16A6 THSD4 FKBP10 LRRC3 EVI5L GGT5 BOLA2B EPN1 SLC66A1 DPH3 EDEM3 ERFE RIN3 MCRIP1 GSDME NPNT MAPK7 AK8 MOCS2 GRK6 PKD1 RINL HYCC2 GASK1B SAXO4 HECTD3 SLC4A7 NKAIN1 PRELID1 SH3PXD2A IPO13 SEC31B IL17RB SLC44A2 KREMEN2 ANKRA2 LMBRD2 KLHDC10 RAB11FIP4 CXXC1 C5AR1 NBEA MAP3K12 S100A4 L3MBTL2 CDK5 GRK4 PLCH1 HLA-DMA DDX49 LRATD2 PLEC SKA2 PRR7 MPP7 IMPA2 SMTNL2 GRIP2 PORCN FNIP2 SMIM10L2B SFXN3 CAD TRIO FGF2 INTS13 BBOF1 DCAF5 PRADC1 SEMA3B HAPSTR1 LMNB1 DLG4 BRSK1
Column: media-5.xlsx-SIN3A_p_0_05-ensembl_no_ver

Genes (1324): DNAH1 PGPEP1 GLCCI1 ABCA7 HYCC2 FIBCD1 PDPR H2BC11 ZNF423 BMF CDC14A GEM BCAT2 MACROH2A2 ZMYND11 PLEKHH3 LIAT1 YWHAG PDK1 PROM2 CTNNBIP1 MORN2 BRMS1 NAGPA ERO1A SNCG CCDC191 NUCKS1 MLYCD CC2D1B MAST3 CAV1 SLC16A6 BTBD19 DPYSL2 BCOR MPST SMOX DCLK1 AHNAK2 NEK7 PLCL2 CNNM4 SLC7A11 UBN2 FBXO30 CA12 TARBP1 ALDH5A1 PATZ1 GALNT9 KLHL35 DGCR2 PYCR3 PORCN TMEM59L LGALS7B C2CD3 NETO2 KCNJ9 RNASE1 FERMT1 WTIP CFAP77 VAT1 SLC9A5 EDNRA COTL1 EXOSC6 KIAA0586 ACTG1 RHOF EPN3 LCE1C PHF11 MBNL3 MEX3A CYP46A1 KIFC2 MAGEE1 AADAT SEMA3B TUBB2A KATNB1 STK33 IL17RE STX4 TTLL5 TOM1 NYAP1 HOXC4 CDC34 ACAP3 RABGGTB MPC2 GCDH PAQR7 C1orf116 DCBLD2 ZCCHC2 FGF19 ANKRA2 NEXN ANKLE1 SERPINB5 FKBP10 CENPX BICDL1 H2AJ ZNF480 COPS4 TSPAN17 F2RL1 SMTNL2 ORAI1 PNPLA2 SLC25A22 LAMC3 TBC1D2B ASIC1 TRIO PARP9 SEC31B WDR91 GPR63 TRIM22 FAF2 SAXO6 CLCA2 EID3 SERTAD3 ST3GAL1 ARMC9 USP38 PLEKHA4 HSDL1 GLDN MNT PDE9A SCML1 TNRC6B PPP2R5B MAGI3 FANK1 TMEM126A LRRC3 DSC3 KLF7 SOX12 TMEM98 CALHM2 MAP3K12 AGPAT5 EBI3 BBS12 ZNF33A CLTB SYNJ1 ELL ITPR2 PRADC1 TRIM4 CD164L2 ITPKA LRATD2 ATP1B1 PXK CFAP69 MICU1 TFEB INPP5D KCNK5 YWHAB GNG4 MED20 PSKH1 MUC2 APOBEC3F PPM1G SLC22A5 ABCC2 GOLGA8A SRGAP2 RAB11FIP5 LGALS7 CIB1 PGF TSPAN1 ATP7B GPT2 CBX4 PRX RTN4RL2 NRP2 DCTN4 ALOX5 R3HDM2 PLEKHG6 OS9 TINCR IL12A PGM2L1 EFNB2 FSCN1 ALOX12B DRC10 PTCHD4 MAML2 LONRF1 BLVRB CSF1 NECTIN4 HK2 RELL1 NT5M FNTB DCXR RCN1 IGSF8 NCKAP5L ANAPC15 ABCA12 BRSK1 GAA RIN3 ZNF280D PHLDB2 CPEB4 CDK5 SYK TESK1 EMSY XK CD109 ACSL5 COPRS IPMK RABAC1 ZZEF1 SH3PXD2B IDH1 H2BC15 TK2 TRIM29 TXNDC15 SYTL2 FABP6 RWDD1 HMG20B PLLP VPS29 ALKBH7 SIPA1 REEP2 NUAK1 ACBD4 F2R PARP16 SPATA2L MAP1LC3B2 HECA SLC12A9 GIT2 RBM42 ATG16L2 IQUB IFT22 C5AR1 SLAMF7 FBXO3 TRADD FHIP1B OSGIN1 LCN2 ERFE TNFSF4 ANO10 GASK1B TMEM198 PITHD1 XKR8 DCTN3 LINGO1 PAX8 IKBKB DPH3 PRRG4 GET1 TNFAIP2 FAAP100 KCNIP3 GTPBP2 PHF1 MS4A15 DTX4 HOXC13 SPA17 NGFR S1PR2 BCL9 LACTB EPHX2 MYO15B R3HDM4 C1QTNF6 CNTNAP3 AP2A1 STC2 TMEM144 KLF16 SRGAP3 RALGPS2 TCTN1 GPR137 LPAR1 HEXD OLFM2 DACT3 ITPRIPL2 MCOLN3 MT1X ST3GAL5 KNTC1 ATG2A KIF1C GPR173 KREMEN1 TIAM1 MID1IP1 SLC30A7 LBR TAB3 CETN2 TPMT MGAT5B KDM1B MAP1LC3B SLC66A1 CBX5 PBXIP1 RHOU SRPK3 EMB DTD2 DGKE P2RX4 ZSWIM8 TYW1 RRAGC TXNRD1 PGAP6 INCENP ARHGAP39 OGDHL TCTN2 CBS SGSM1 GRIP2 GYS1 KLRC2 IRF5 NFIB TNFRSF18 EPB41L2 ZNF117 ASB8 TERF1 SLC9A2 FPGT HMOX2 PSMG3 RNF26 ATP6V0D1 SAT1 GGT6 FAM117A NFKB1 TRIM65 CYGB MTRFR PPP1R12B BNIP3L OSBPL6 SVIP B3GNT5 SLC26A6 ZNF814 TTC39B ARAP1 TOR3A SLC9A6 KCTD10 RPS9 ADAT2 DEPDC1 FAT4 ANKRD42 ST6GAL1 SH2B2 FAM86B1 NOP9 SCARB2 MB21D2 TRIAP1 MAPKAPK2 GSDME FXYD3 CASP4 CCAR1 CCDC157 KBTBD8 CEACAM1 C11orf68 RASGRF1 ADM POMT2 ANKRD10 FCGBP SCD5 FA2H ZMIZ2 SIKE1 MAP2K3 ZMAT3 ZDHHC12 ABTB1 DUSP23 CYP4F2 CASP9 BIRC3 PKD1 SF3B5 F8 SPTSSB AAGAB WNT8B FAM227A BLID DHX57 DDB2 RALGAPA2 MSH4 IFT57 PACSIN3 NUDT8 CPM TRIM24 ALMS1 ACRBP GPR155 TIPARP MT1E ALDH2 ZNRD2 DMKN ZHX1 KAZN PHLPP2 ATF7IP ELF3 CAPN5 ADAM19 LAMC2 GPT C22orf23 MIEF2 AAMP SPATA2 TBC1D32 TAOK3 SSH2 DCAF5 CEP104 UROD CAD TRIM37 MAPK13 VIPAS39 PTTG1IP OR51B4 NUPR1 QTGAL DCDC1 CXCL8 CFAP157 OSCP1 TP53INP2 FAM169A H2AX NPNT ARID3A CRAT D2HGDH MT-ATP8 ATP6V1D DOCK3 PDPK1 ZNF33B PRSS22 S100A13 CTXN1 HMGB1 ARHGEF40 ABHD17A PELI1 PRKCQ HOMER2 LCLAT1 CYBA KLHDC10 PCTP IFT88 PRKACB NME5 EIF3C CSRNP1 SYT7 TOX4 DDX60L LSM14A NLRP1 TRIML2 FGFRL1 TMEM185B MOCS2 OGT MYL9 IQCE EGR3 DENND2B FBLIM1 POC5 SORL1 CCNJL SIRT7 ATOSB CPNE7 PPM1B SMIM10L2B SMAP2 CLIC1 NEK3 LPCAT3 RCAN1 FAM149A AP5Z1 POLR1E IFNGR2 TKT CYS1 CKMT1B SORCS2 LAMB1 TOR1A ITSN1 ELK1 DENND3 MTNAP1 SLC5A3 CYP4F3 JPT1 DHTKD1 EVI5L CES2 LMNB1 ZC2HC1A COL9A3 COL1A1 MOSPD2 ISCA2 METTL9 TPRN GADD45A ZFC3H1 NUP210 TMCC3 GRK6 LIMK2 GTF2IRD2 WASHC2C FH DZIP3 NPHP4 TUBG1 CDKL5 SRRM2 L3MBTL2 ZMAT1 FCHO1 PLAUR SACK1B PPP1R16A OXSR1 SLC2A3 COG1 HYAL1 AHCYL2 PKP2 ARRDC3 GUCD1 DAPK3 ARF5 DDX59 ATXN1L GRIN2D AK8 FAM89B VAC14 CCSER1 ANO9 TRAPPC4 R3HDM1 GABRD ADGRE5 ANKRD29 PWWP3B ILDR2 QSOX1 CMTM3 MRPL18 CEP152 TP53I3 PLA2G4D GLIS3 N4BP2 SPIRE1 ZER1 BMP1 TGM2 BTRC ABTB3 SAP30 SNTA1 PSENEN MCAM JPH1 WASHC2A CCND3 TRIM73 CPE FZD6 SEMA6A LPAR3 PLAU SLC36A1 LASP1NB NOL3 CCDC112 GLB1L2 MICALL1 MPC1 CEP76 GPC1 BMP7 EFNA3 RPUSD1 LENG8 ENO2 INTS13 ARFRP1 CERCAM CLEC16A MGAT4A PIK3CD RNF25 AKR1A1 SNPH PCSK4 EMX1 MYEOV SYTL1 CLGN PNISR KCNC4 HECTD3 ALDH16A1 GSE1 CEP131 MAP3K1 FLII STMN1 CHRM4 BBOF1 UBE2C LIPG IMPDH1 TNS3 MYRF GGT5 ZNF362 EGR2 EDA DST DHX34 CFAP263 GTF2IRD2B USP20 DEPTOR DNPEP BIN3 SLC25A23 UBXN11 GPRIN1 GTF3C6 ABHD14B OGG1 FAM13C HOXB4 DRAP1 NUDT16 CHST6 ADAM12 KDM3A PTCH1 HOXB3 POLR3F DMWD FAM219A PTPRG CADPS2 TPGS2 IGDCC4 PRKAG3 MAP3K3 IFT27 RPE65 MYOF SLC29A4 MDM2 TGFB1 TNFAIP3 ZCCHC24 CYLD ALOXE3 NET1 SIRPA G6PD SREK1 NLRX1 KIF5A HSPA5 HTRA2 PARP3 SCYL1 GREB1 EIF3CL MIPOL1 PTPRE SNX10 TLR3 GUK1 TBCCD1 GRK4 CNFN PTAFR SPCS3 HMGB3 CNTNAP3B ZDHHC14 FAM3A TBC1D10A TMEM129 NPTXR SNX12 STON2 PRF1 FCSK CD24 ELOVL1 TRIM56 ULK4 LCE1F RMDN3 CFAP74 LIMK1 DOT1L SKA2 ARHGAP19 PGAP2 RASSF7 SLC16A7 PANK1 TBC1D24 P3H2 GSKIP LDLRAD1 CDC42 TMPRSS4 SHOX2 LONRF2 BICRA PPP2R5C PGAP4 HAT1 USP54 TMSB4X SEMA3C EPN2 SPICE1 RBM19 TRAPPC2L CDH22 GCAT DPF1 SLC36A4 KREMEN2 SLC10A3 LMLN PAQR6 GFOD2 TXNL4B FAT2 GRIN2B ZNF618 SLC44A2 IFT52 PPFIA3 SEC61A2 MOSMO PAPSS2 RPS6KA2 MSRB1 MAML1 BOLA2B P2RY2 ANXA3 HLA-DMA INTS6 SDHAF4 CRISPLD2 SLC38A5 MCRIP1 FGF2 EIF1B LAMP3 POPDC1 MYH15 WDR19 CATSPERQ RIMKLA TSPYL4 C11orf24 EMILIN3 DDX49 PEPD TMEM132B GLI1 ST6GALNAC2 MAPT RARG GALNT5 CEP250 TPRG1L LSS CEMIP RABEPK RAB8B TMEM117 SLC20A1 THAP4 PLCB1 RAB27B ELMO2 POLE3 SCNN1D NKAIN1 TMA16 MAMLD1 NKX1-2 CDS2 LCN15 TMEM68 ETNK2 PRDM1 MYCBP DCDC2B GTF3C3 CASZ1 PIP4K2A CTSH MIDN PRSS8 CNOT12 IGFBP3 ANK3 HOXB8 NPR2 S100A4 SYNPO SGCB TTF2 DHRSX NSMAF TMUB1 TAX1BP1 GBA1 CCNT1 IL27RA CCDC40 HYOU1 MAST1 SLC6A9 SATB1 H1-0 ADCY1 SMAGP NFKBIA ADAMTS2 ELF2 UBE2A SEMA3A FHL1 ESYT1 FAM228B USP37 IL17RB ECHDC2 GOLGA7 DPCD PNKD ZNF304 IPO13 UTP14A SRSF5 CGREF1 UVRAG SH2D2A NR2C2AP BACH1 JAZF1 CNN2 FN3KRP FOXJ2 ANO1 GCLM PSD4 DRAXIN PLEC PIN1 EPN1 BFSP1 LMBRD2 OBSCN CYP24A1 HERC1 FHOD1 SHC3 ZHX3 EIF4E3 CFAP36 TRAF5 TNPO2 CCDC9B RASGEF1A WWC1 SYVN1 ZNF443 RPGRIP1L PHETA1 PI4KA ARL6IP1 ZNF703 RETREG2 HES6 MIA3 CZIB DUSP8 RRAS PPP1CB CARD19 ERV3-1 PCYT2 TLNRD1 PLK2 BIN1 ANXA4 FOSB TRIM62 MYADM NACC2 ACADSB ATG3 AKAP19 NOTUM CACNA1A IFT70A RUNDC1 BLTP3B DPF3 SH3TC1 PCDH7 PIP4K2C CHMP4B FTL STK40 ADISSP SULF2 FRMPD2 WDR25 CSPG4 GFOD1 ANK1 TTLL3 PROSER3 CMBL PIGN CCNJ TAF13 POC1B SLC25A28 CREB3 PHYKPL ZNF532 PHC1 DAAM1 B3GNT3 CHDH COL5A1 STK38L DMTN SH3BGRL2 ECI2 KLHL30 CEP112 PLEKHA3 VANGL2 SAMD4A ZFP36L1 ACD ZNF469 NSMF SAP130 GOLM2 FRK LITAF TYMS LRAT RNF38 COMMD9 PLB1 EDEM3 PRODH LYNX1 LGALS1 LRP1B SERPINH1 SEC14L1 KDELR3 WFS1 SMTN SLC4A7 UQCC1 REEP6 NECAP1 TTC27 CELSR1 RAB3A EIF3D CCDC120 SPTAN1 MGST2 STING1 SHLD1 COL4A3 SAXO4 ORMDL3 ANAPC16 CXXC1 TPP1 KLF11 NAAA TBC1D2 ABCG4 AFMID PGBD2 PIGS CCDC126 SNCA CMC2 FADS2 UBE2T PARS2 RSPRY1 IMPA2 KIFC3 ANKRD54 PPP1R7 ATXN3 SYT8 COL17A1 LUC7L3 ISOC2 IFT43 KCNJ12 ETFDH SMIM13 INPP5K GPS1 MRC2 L3MBTL1 ABHD2 DUSP18 NPIPB12 TPI1 ALCAM SGPL1 LCE1B DRC8 FNIP2 RUSC1 PROM1 MON1B ZNF620 PPM1K CYP4F11 CHPF PMM1 UNC119 PMEPA1 TRAPPC1 NBN BLNK SIN3A MBD1 RAB11FIP4 F5 ACP7 SLC5A1 PCSK9 SLC2A4 SLC2A9 PIERCE1 UBXN8 S100A5 DRC9 HES4 TRERF1 RFLNB TSEN54 CPEB2 SNX30 H3C6 CLPTM1 VDR ADGRF1 ALDH6A1 DZANK1 ACOT7 TMEM120A PARVA PTK7 RAB36 WASHC3 CNKSR3 FARP2 MAX TRIM36 CFLAR PLAT PLPPR2 LIF GJB2 SERPINB8 SLC38A12 CNIH3 CBLB SMPD1 RALY ACOT11 AQP3 STEAP2 PRELID1 LRRC37A3 TBCD C5orf24 ACAT2 ROGDI DUSP6 PCED1A SMARCA2 OTX1 P3H1 LIN52 NEO1 LYST S100A2 MDFI NBEA THSD4 MOK MPP7 DLG4 PLCH1 SEMA4G CALCOCO2 DEPP1 DECR1 NAGK JMJD6 TPPP KCNB1 ELP1 KLF15 RDH11 SPAST MAST4 DQX1 SNAPC2 SRF CBX2 LGALS9 ZFYVE26 PIGA DNAL1 NPHP1 CNP ESRP2 ARSD GEN1 HSD11B1L MMP15 ODF2 SERPINA1 ABCF3 PINK1 CTSA GDAP1 RINL LRP3 KRT15 CHML HAPSTR1 MEST RNF130 PTGS2 KCNH2 SLC2A4RG C1RL SENP2 RACGAP1 PAN2 HCFC2 MFGE8 NCEH1 PRR5 RTL9 SNTB1 FBXO33 ZBED2 FAM174A HHEX SH3PXD2A MAPK7 SCNN1A HHAT TP53 EHD1 KLF13 EIF4A2 BTNL9 CASTOR2 ABCB8 PADI3 ELAPOR1 LMF2 KLRC4 MANF HSP90AA1 ATP13A2 HR LRRN2 RIMOC1 SEZ6L2 MELTF SFXN3 ZNF512B NME7 CPEB3 DSC2 CRABP2 CS MAPK8IP1 PNPLA8 GRHL3 CYRIA NUDT15 HPCAL4 LSM14B AK9 KLHL15 KIF3B CDKN3 CD58 LEMD1 EHF WARS1 DTX3L SH3RF1 MAFK PRR7 NIBAN2 CEP19 IFT122 GSTO2 TUBB4B ACTA2 RAB5B ATP6V1A SCAMP5 EMP1 EFHD2 AKTIP CEACAM19 CTHRC1 CEP126 GNA11 LAMA3 HADHB DNAH3 INAVA TRIM66 ADCY9 SPEF2 CUL5
Column: media-5.xlsx-SIN3A_p_0_05-symbol

Paper: PMC10634886 (part 2 of 4)
